Paper: PMC12297561
Gene lists read by software from the paper's tables and supplementary files (Rummagene). Names were converted to human gene symbols, whatever the organism studied; row order is not kept.

Column: 41467_2025_62235_MOESM1_ESM.pdf-5-Target_name
Genes (9): EGFR, FGFR1, FGFR2, FGFR3, FLT1, FLT4, KIT, MET, RET
